Paper: PMC4687952
Source: Rummagene, which extracts columns of genes from supplementary tables. Genes are given as human symbols even where the study used another organism, and not in the table's order.

Column: tcrm-11-1853.nxml--Investigated_genes
Caption: CXCL9, IFNG, and USP18 was found between the groups of SVR and non-SVR patients (**Table 2**)  Initial expression of selected genes according to response to therapy, fold difference in comparison with healthy controlsIFNGCXCL9IFNLR1IFI16ISG15IFI27USP18
Genes (7): CXCL9, IFNLR1, IFI27, IFI16, USP18, IFNG, ISG15

Column: tcrm-11-1853.nxml--Unnamed_0
Genes (8): USP18, IFI16, CXCL9, IFNG, IFNLR1, IFNL3, ISG15, IFI27
